Paper: PMC10951912
Gene lists read by software from the paper's tables and supplementary files (Rummagene). Names were converted to human gene symbols, whatever the organism studied; row order is not kept.

Column: mmc2.xls-Sequences_by_Ord_wShippingRack-Gene_Symbol
Genes (33): SYNE1 FNTA AKTIP SYNE4 TNKS FNTB SUN2 EMD SUN1 BANF1 LEMD3 TERF2 KIF20B NUP153 SYNE2 KIF3A CHMP2A PINX1 LBR AHCTF1 KIF5B LEMD2 SYNE3 LMNA CHMP2B CHMP4B TINF2 POT1 TMPO TERF2IP TERF1 POM121 NUMA1
